Source: Rummagene, which extracts columns of genes from supplementary tables. Genes are given as human symbols even where the study used another organism, and not in the table's order.

Genes (76): LAMA3, CHRDL1, CCDC69, ADH1B, ADRB2, PDGFB, PKP3, PTGDS, FSTL3, GOLM1, SH3BP5, GPRIN2, GPX3, FERMT1, MAMDC2, LAD1, NDRG2, IL33, MVB12B, SLCO4C1, SEMA4B, LGR4, GPC3, TBX4, FMO2, GIMAP8, MAOB, PCSK9, COL6A6, VEGFD, B3GNT3, MAL, PGM5, MS4A2, MFAP4, SFTPC, VIPR1, CA4, MYOZ1, MS4A15, AKAP12, SCN4B, TNS1, EFNB2, KHDRBS2, RAI2, ITGA8, IER5L, SELENOP, ADAMTS8, ANOS1, PHACTR1, MOCS1, KCNK3, EFCC1, ERG, BTNL9, GDF10, CRTAC1, INMT, FMO3, CPA3, ADRB1, BZW2, BAIAP2L2, CADM1, SMAD9, SCN7A, ABI3BP, CGNL1, AGER, DNAJB4, C7, CASS4, CLEC3B, TCF21
Column: DataSheet_4.csv--Unnamed_0
Caption: as the cutoff; 79 genes were selected as hub genes for subsequent analysis ( **Supplementary Table S4**)  The univariate Cox proportional hazard model of hub genes as potential prognostic factors in module genes  Click here for additional data file

Genes (633): TMEM100, PGAP4, INAVA, PDZD2, TIMP1, WASF3, TSPAN9, LAMP3, PKDCC, EMP2, MYADM, MAOB, GCNT3, KCNN4, GADD45B, PLAC9, PDLIM1, IER5L, TNXB, PXDC1, FHL5, CRTAC1, EGR1, HMGB3, TMEM184A, FRZB, TPSAB1, CYP27B1, ARHGEF26, SPNS2, PPP1R14C, PID1, HBB, WFDC3, GSDMC, MYOZ1, LGR4, FAM167A, PPP1R14A, NR2F1, CRYAB, CHI3L2, KCTD15, HOXA5, TXNDC17, DNTTIP1, CSPG4, ENTPD6, PKP3, HTR3A, AMOTL2, ENPP2, RETN, EEF1A2, EFEMP1, MYRF, PKM, ABLIM3, CASS4, LRRC4, CHPT1, PLEKHN1, EDNRB, ZDHHC9, COX4I2, SORT1, ADGRL2, ST6GALNAC2, SECISBP2L, BZW2, MATN3, BMP2, ST14, SRPX, ESPN, B3GNT3, SCD5, BMP6, ADAMTSL2, TMEM62, COL6A6, ITM2A, AGER, ADM2, C11orf96, FUT2, MS4A15, SLC67A1, MYH11, ESAM, CADM1, LYPD1, NDN, TGFBR2, NR4A1, RCAN1, PTGES, BSPRY, HIGD1B, CCNO, BTNL9, OVOL1, GABARAPL1, NEBL, LIFR, CAVIN1, MGST1, PPBP, NPR3, CCNP, KCNJ5, SOX12, SPTBN1, INMT, SEMA5A, MANEAL, EGFL6, KLF13, BAIAP2L1, AADAC, TNS1, SREBF2, HSPB8, HBA2, ZDHHC2, IL20RA, KCNJ8, AGTR2, BCL6B, IL33, LAMB2, PABPC1, TRPC6, CLEC14A, PBX1, SELENOP, RNF144B, DLL4, SPRY1, JUN, CA9, VIPR1, FSTL3, FAXDC2, S1PR4, DPY19L1, SPAG4, FOS, TMPRSS4, SLC1A1, BMP5, PIK3R3, GIMAP8, CFD, ANOS1, NPNT, TPSB2, ANKRD1, XKR9, TBX2, FAM162B, FCN3, ARNT2, PC, CPA3, WNT9A, STX1A, LRRC20, SCN4B, PIP5K1B, ITGA8, RIPOR1, PDK4, DNAJB4, CHRDL1, SLIT2, ANGPT1, DES, SEMA3B, FERMT1, TOX2, LAD1, DNAJC12, C1orf115, TMEM64, UNC5CL, CD93, TMEM204, ITIH5, MAMDC2, SFXN4, TIE1, GATA6, LDLR, KLF4, APCDD1, COLEC12, RBP4, CSRNP1, HS6ST2, DLL1, PTGDS, RTN4RL2, DBNDD1, CCDC9B, CAMK2N1, SPARCL1, DUSP1, CSF3R, CD34, C1orf198, CYYR1, FAM167B, BEX4, GJA4, KCNK3, ADAMTS8, GPD1, RTKN2, HHIP, CLEC3B, HEG1, MMRN1, PLPP3, FNDC4, H2BC12, TACC1, FBLN5, AKAP12, NR4A3, SLCO2A1, SLC51B, ABLIM1, RASSF9, EFNA3, CACHD1, PLPP2, TNNC1, EFR3B, MT1M, SLCO4C1, SPP1, CA4, LAMA3, SMARCA2, WWC2, CAVIN2, ACE, ROR1, PALD1, SPRING1, PROM2, PRX, EPN3, ANKRD22, BIK, CRABP2, SYNPO, GMDS, EFCC1, FZD4, PPP1R14D, LEPR, TMT1B, FOXF2, MAL, ENG, FGD5, PRSS22, CYP24A1, MGAT3, NTN4, CDH1, GALNT18, GATA2, EPHA10, CLIC5, KLRG2, XDH, GOT1, SELP, PHLDA2, FABP4, VWF, TMEM88, ADAMTSL4, ANXA3, TDRKH, CFL2, HSPB6, AMOTL1, SAMD5, ROBO4, NDRG2, PAQR5, RAI2, C7, HIF3A, SLC41A2, WFS1, SH3BP5, ID4, SH2D3C, A2M, POLB, SPTBN2, HEYL, JUNB, SERINC2, SEMA4B, CLPTM1L, BCL2L15, ICAM2, S1PR1, TRIM47, TEK, RASGEF1A, SACK1A, MB, DTX2, GNG11, PDGFA, TSPAN6, MATN2, SOX18, ELN, OGN, GAS6, SLC24A3, EGFL7, RHBDL2, SOCS2, SLCO3A1, NPM1, EGR3, PDGFB, PRG4, CCL23, STOM, GJA5, DCDC2, RASIP1, LHFPL6, PAPSS2, EMCN, RHOV, WNT3, GALNT7, TSPAN18, ADRB1, FOXO6, MAGEH1, COBL, FHL1, TBX5, LIMS2, ARHGAP29, PLAGL1, S100A2, RASL12, APOLD1, TMEM164, SFTPC, ACY3, FGFR2, APLNR, ABI3BP, NES, BAIAP2L2, WIF1, FOSB, EFNB2, NOTCH1, CAV1, FXYD6, SLIT3, STK39, RGS17, MOCS1, TOM1L2, SVEP1, PHKA1, GPIHBP1, HBEGF, EFNB1, CEACAM1, CCN5, CYGB, PLCB4, SRD5A3, SCARF1, ALDH3B2, LMOD1, MUC20, SIX1, PCDH17, TENT5B, NHSL1, CTSG, MAP3K8, H3C10, CDH5, MYH10, TCF21, ADRB2, KDELR3, F8A1, FAM107A, IFNLR1, WFDC10B, SGCA, JCAD, C2CD4A, FMO3, NIPSNAP1, LTBP4, XPR1, PTPRB, VEGFD, TMEM139, RHOJ, CP, RAMP2, TBX3, VPS37D, CLDN12, CCDC68, TOP6BL, TMEM45B, CGNL1, RAB15, MYCT1, ETV4, C14orf132, SAMD10, KHDRBS2, ARHGEF37, ALDH1A1, LPL, H1-0, ST6GALNAC5, NRN1, UPK3B, NPR1, PRKCQ, CBX6, CBLC, IL34, DEPP1, WWTR1, FHDC1, NATD1, ITPKA, PPP1R15A, GRK5, PGM5, CHRNB1, HYAL1, NECTIN4, GPM6B, TMT1A, PTPRM, TNFRSF19, MS4A2, TRAF4, SLC39A11, REEP6, CAV2, SCARA3, FAM43A, BICDL1, LDB2, RETREG1, CDKN1C, MMRN2, NEO1, RAMP3, GOLM1, CST1, KPNA7, ARHGAP31, TSPAN12, ID3, RASAL1, EDN1, GDF10, KRT4, IGFBP4, LBH, MFAP4, CEACAM5, FILIP1, CLCF1, KLF9, DENND2A, SOX7, VEPH1, CA2, ELMO1, TFAP2C, PDGFRL, GPRIN2, PECAM1, CPB2, ELAPOR2, FGFR4, FOXF1, CCDC69, SORBS1, PCOLCE2, RAB11FIP1, FAM114A1, MTMR11, S100A3, AFAP1L1, VSTM4, HEY1, FMO2, CLDN5, PHLDB2, CRIM1, LAMC3, PALM, APLN, SPDEF, TNFRSF21, RERG, OCIAD2, RASGRF1, SLC39A8, APBB1, CHMP4C, TAMALIN, RGCC, SPOCK2, TGFBR3, ENTREP1, COX7A1, MME, SORBS3, H4C9, SLC35F2, GOLGA7B, MROH6, ABCC3, CLDN18, PROS1, CES1, EHD2, TMEM106B, ARHGAP23, IQANK1, ACVRL1, RPL22L1, HNF4G, OLFML2A, KANK2, PLAC8, H2BC5, HSPB7, SYT12, SCARA5, EFNA4, JUND, GPC3, GGCT, LURAP1L, LYVE1, KLF6, PTPN21, TBX4, TOX, ADAMTS1, EPCAM, FAM171A1, GAB2, ASPHD1, LRRC32, CTNNAL1, COL4A5, ZFP36, MVB12B, ADH1B, MCEMP1, NKD2, ACADL, PTN, HACD4, PCSK9, PAQR8, ATF3, NET1, ACKR1, PHACTR1, SESN1, TMEM92, SORD, P3H2, HRCT1, ADGRL4, HCAR2, CYS1, KLF2, PRKD1, CNR1, FUT3, GPX3, ARMCX1, AOC3, CD36, RFLNB, SMIM10, LGALSL, TRAF2, STAC, LACTB2, CDKN2B, ITPRIP, SMAD9, TSPAN7, SCN7A, ERG, ETS2, CALCRL, RTL5, CKLF, CXCL2, CA3, THBD, CXCL3, ETV1, EPAS1, PCDHGC3
Column: DataSheet_2.csv--x; DataSheet_3.csv--Unnamed_0
Caption: genes in the brown module were selected as module genes for further study ( **Supplementary Table S2**)  The genes (n = 682) in the brown module of WGCNA  Click here for additional data file

Genes (8): BMP8A, BMP5, BMP6, BMP8B, BMP3, BMP7, BMP2, BMP4
Column: fonc-11-608239.nxml--BMP
Caption: tissues in the above datasets ( Supplementary Table S1 ). Among 11 BMPs ( **Table 1**)  The differential expression of 11 BMPs in lung adenocarcinomaBMP3BMP8ABMP8BBMP4BMP7GDF7/BMP12BMP2BMP5GDF5/BMP14BMP6GDF10/BMP3B

Genes (19): LAMA3, CPA3, GPRIN2, FMO3, LGR4, EFNB2, SH3BP5, CRTAC1, ERG, AGER, KHDRBS2, CHRDL1, ANOS1, PDGFB, FSTL3, PCSK9, GIMAP8, BMP5, DNAJB4
Column: DataSheet_5.csv--var
Caption: constructed with BMP5 as the core gene and 20 others as hub genes ( **Supplementary Table S5**)  The re-established risk model based on BMP5 and 20 hub genes  Click here for additional data file

Paper: PMC8569625
